Paper: PMC12512927 (part 1 of 3)
Source: Rummagene, which extracts columns of genes from supplementary tables. Genes are given as human symbols even where the study used another organism, and not in the table's order.

Column: 13395_2025_396_MOESM4_ESM.xlsx-T1vsT2-DEPs-Unnamed_0; 13395_2025_396_MOESM4_ESM.xlsx-T1vsT2-DEPs-symbol
Genes (1222): H4C1, RACK1, SERPINF1, CFL2, GLRX5, TMEM38A, TUBA1C, MAOB, ALDH9A1, MRPS2, HAGH, S100A10, SERPINB6, RAB10, ATP5F1E, EEF2, MSRB2, OLA1, UBE2V1, IMPA2, LMNB2, MYOZ2, PGM5, MYL4, HSP90AB1, FERMT2, LYZ, PYGB, HIBCH, GPI, NME1, CA4, ATP5F1B, DSG1, PCBD2, NIPSNAP3B, ADSL, NDUFA8, CTBP1, ME1, TPSB2, FNTA, MB, GSTP1, FLG, MPST, MYOZ3, RSU1, CYC1, PLGRKT, ANXA7, COPS3, PPP1R3A, MYL11, CAPN1, ORM1, SLC27A1, DDOST, TLN2, MTCH2, TNNI2, IPO7, ATPAF1, ACSL1, RPS6KA3, HSPG2, PCYOX1, MPC1, SCO1, PSMC6, ARG1, BLVRA, SLC44A2, CPNE3, CANX, ECHS1, KRT1, SOD2, PFKFB1, HSPA4, DNPEP, MYH7B, EEF1A1, HNRNPC, MRPS34, EIF4A2, LAMA4, OXSR1, LMCD1, FLNA, COQ10A, LANCL1, RPSA, DPYSL3, EEF1B2, ESD, CS, SFPQ, EDF1, PSMD6, MYBPH, FABP5, ECI2, AKR1C2, KRT6B, TMX4, FN1, PLIN5, TMOD4, LTF, PTGR1, ANXA1, CAVIN1, PDLIM7, TPM1, PPP2R2A, FAHD1, TRIM54, HADH, NDUFS7, NSF, LAMP2, ALAD, DNAJC11, NDUFS6, PRKG1, PEBP1, HSPA5, KGD4, RTN2, FHL3, ATP5MG, HNRNPD, RPL30, GLRX, VIM, DBT, XIRP1, FLNC, MCU, ARF3, DCPH1, COPS2, FH, BSG, TSN, ACTBL2, COA1, PSME1, ALDOA, EIF2S1, CTSD, NDUFS1, NRBP1, COX7B, AHCY, TNNC1, ISOC1, UBXN1, DSP, CAPN2, SGCD, NAPA, DYNC1H1, DNAJA2, ASPA, CFL1, PNPO, PTGR2, IGFN1, AFG3L2, RPS20, ASS1, EEF1A2, FHL1, ELOC, UQCRQ, NLRX1, MRPS9, CYB5B, DTNA, NARS1, COQ5, UQCR10, PPP2R1A, MAPT, UCHL3, SPTBN1, SPR, NDUFV2, ALPK3, CUL3, OGN, NARS2, EPM2A, ACTR3, SUOX, OBSCN, MAP2K6, FLG2, COX5B, RPS7, DMD, PET100, GARS1, VBP1, SYPL2, EIF2S3, RBMX, SLC25A4, FGB, PSMD13, FECH, PSMC5, APOA1, RPS16, DPYSL2, NUTF2, PCCB, AARS1, MFAP4, ACAA2, MYO1C, PHB2, ALDH5A1, NACA, SPEG, WARS1, ST13, THAP4, ENO3, NIPSNAP2, PPP1R2, HSPA8, IAH1, COX6B1, CAVIN4, TNNI1, GRB2, ACO2, MYH14, NME2, HNRNPH1, ATP5PO, AIFM1, GSTM1, TXNL1, ALDH3A2, SUCLG2, ATAD1, CCT2, YWHAG, TSFM, IMPA1, CRAT, UNC45B, PDK2, COL1A1, MYH2, ANKRD2, ACOT1, COX6A2, FGA, CACNA1S, RAD23B, CES2, SDR39U1, GAPDH, MAN2C1, ISOC2, SLC4A1, ACAD8, ECI1, CAMK2B, TFAM, IDH3A, SYNE2, RPS17, CALU, APOO, RAB11A, GSTT1, COL4A2, CAPZB, LDB3, EIF3L, MTX2, MYH13, STAC3, ACTB, QDPR, CSRP3, MICU1, AHNAK, SUN2, SYNPO, MYL1, SNRPB, TMEM126A, PRKAG1, HSDL2, ALDH1B1, PFKM, RAP1A, TPM3, PYGM, HINT3, RPS13, ATP5IF1, PSMB2, ADH5, DSC3, FXN, HSPE1, CLIC5, PLCD4, TINAGL1, A2M, IGLL5, IQGAP1, PARVB, AQP4, GLUD1, S100A8, SELENBP1, GPT, PTCD3, RAN, COL15A1, PSMA4, MAP3K20, SNTA1, COQ3, PRMT5, ALDH4A1, PERM1, RBM3, LMOD3, SERPINB1, CSRP1, PRDX1, EIF5A, LAP3, LYPLA1, FN3K, SYNM, CUL1, STIM1, ADH1B, TRDN, COX6C, PADI2, HACD1, MTARC2, EPRS1, UQCRC1, TPP1, OPA3, MRPL4, CACNG1, RPS15, SNTB1, RPLP2, CISD1, DDB1, C3, RDX, CCT5, SGCB, SLC25A12, ANXA11, TSPO, BCL2L13, ETFDH, LONP1, APPL1, DYNLL2, IVD, KLHL40, PPP1CB, EIF3B, ARHGDIA, YWHAZ, GYS1, PMPCA, CORO6, S100A1, PTGES3L, MDH2, PSMB7, MYL12B, ACP1, CKB, VCP, KRT17, PSMC1, DCTN2, TCP1, CAPNS1, DNAJA4, VDAC1, ANXA2, XRCC5, COPS4, NRAP, TLN1, NAXE, MECR, ABHD11, DDX39B, CAV1, PRDX5, NEXN, BKGD, COPS8, KRT80, CASQ1, RTRAF, FITM1, ALDH1L1, MUSTN1, PROB1, PRKACA, CBR4, BIN1, VWA8, NAP1L1, PSMC4, ADPRHL1, SCCPDH, USP5, GSR, PFN2, NDUFA12, HBB, ELOB, CAND1, TUBB4B, NDUFB7, LRPPRC, SCARB2, NEK7, RYR1, PSMC3, NID2, PRDX6, SPTAN1, EIF3A, GET3, CAMK2G, TPM4, PRKAA2, USP24, ENO2, ACSF2, ITGB1, PRPS1, MAP2K1, NNT, CRYZ, PPIF, DECR1, AK1, KIF5B, HNRNPA3, SMYD1, PSMD12, CRYAB, RTN3, DCXR, NDUFV1, MYBPC1, CPT1B, DMAC2L, SLMAP, CYB5R3, CACNA2D1, COL1A2, KRT16, AKR7A2, LRRC47, MYH1, MAVS, AOC3, RPS15A, UGGT1, MYPN, ACSL3, NAMPT, NPEPPS, CUL2, SPG7, KARS1, TXNRD1, CRYM, EIF3H, ACY1, VPS35, BLVRB, MICOS13, MRPS23, MYO18A, CAVIN2, RALA, ATP5PF, AMPD1, DNPH1, MAP4, JSRP1, TGM2, TPI1, PDP1, TWF2, PSMA7, GC, IPO5, ATP2A1, MT-ND5, UQCRH, TMT1A, UQCRC2, CMPK1, TOMM70, HNRNPK, RPN1, HSP90AA1, GPD1, LUM, NDUFB11, ADIPOQ, NDUFA11, DDX19A, LMNA, HPX, ACADVL, UQCC1, PDHX, PAFAH1B2, ANK2, SRL, PLEC, HSP90B1, NDUFA1, NDUFS5, RPS3, CPT2, FABP4, KRT78, NDUFA13, RNH1, COL6A3, STOM, EIF3CL, GNB1, SLC25A5, OTUB1, UBE2N, SH3BGR, GPD2, PRKAR2A, VPS4A, LETM1, PSMB4, NDUFAF6, UQCRFS1, PDLIM1, PRELP, PSMA6, NAXD, COL6A1, DDX3X, OXCT1, RPS21, FBP2, OPLAH, UGP2, TMEM205, ACO1, CAV3, ART3, PPP3R1, XIRP2, GMPR, ALDH6A1, PSMD1, P4HB, PHB1, NDUFS3, HRC, PSMD4, FIS1, GDI2, TMEM43, SCP2, WDR1, CBR1, MLIP, VDAC2, FTH1, EPDR1, TMEM65, SDHA, OPA1, IBA57, PPP3CB, PBXIP1, CCT3, TECR, GRHPR, KLHL41, SIRT3, GNPDA1, STUB1, UBA1, FSD2, LAMC1, TCAP, RPS19, LDHD, NT5C, MRPS14, PPA1, PDIA3, DLD, GRPEL1, NDUFB4, TFRC, PLIN3, MACROD1, SERBP1, GPS1, PUDP, MYH9, PAFAH1B1, ATP5ME, CCT6A, PLIN2, SYNCRIP, ACTN2, YWHAB, GOT1, NDUFB6, DNAJA3, HSPA1A, PRKAR1A, MYBPC2, MCCC1, NDRG2, RHOA, HSPB2, TRIM72, NDUFV3, TACO1, RPL9, TMED2, UBE2L3, MYH3, HK1, TOM1, GPD1L, PDHB, NQO2, CAB39, SDHB, COPS6, AK2, SMTNL1, MYL3, COQ8A, PDCD6IP, MT-CO3, AGL, PSMA2, BCKDK, MT-ND2, S100A7, ALDH7A1, MCCC2, EIF3M, PPP1R12B, PPIB, ACTN3, NEB, ATP1B1, EIF1, LDHB, GANAB, RPN2, RTCA, GNAI2, RAB2A, PRMT1, HSPB7, NDUFAB1, LRPAP1, ATP5MF, CKMT2, LGALS1, EEF1D, AKR1C3, HNRNPA1, MYH6, SDHD, COX5A, RPL12, RPL27, AHSG, NIPSNAP3A, HADHB, NDUFS8, NTPCR, IDI2, HSPB1, PPA2, PIN1, ATIC, NDUFS4, MYH7, CAPN3, PSMD8, ALB, AUH, HIBADH, CDV3, NEDD8, RAB1B, HHATL, GSTO1, VAPA, MPI, SGCG, GSTZ1, FUNDC2, NDUFB10, NDUFB9, SMTNL2, COQ6, ADSS1, NDUFA5, SLC16A3, PSMB6, MAPK1, DUSP3, HBD, FGG, APOOL, TALDO1, FKBP1A, MDH1, TTR, ETFB, IMPDH2, USP9X, STIP1, RPS11, PTPA, PSMA3, ENDOG, CYB5R1, ATP5PB, FXR1, MAPK12, MICOS10, COL18A1, ETFA, CAMK2A, GOT2, TMLHE, PRR33, APOBEC2, AK3, ILF3, DHTKD1, PABPC4, DGLUCY, MRPL47, ECHDC3, UQCC2, DIABLO, FHOD1, SESN1, KRT14, ENO1, HNRNPL, TPT1, DHRS7C, LACTB, LAMB1, LYRM7, MT-CYB, PDLIM5, RPL17, ENDOD1, AKR1B1, TNS1, ACTR1A, USP14, SPTB, APRT, CZIB, EIF3K, TNNC2, NDUFA10, OGDH, SERPINA1, TXNRD2, JPH1, EML1, MTAP, AHCYL1, KRT5, SAMM50, DNM1L, RAB5B, PDCD5, DDAH1, CAST, GSTM2, LMOD2, MYL6B, CCT8, H2BC12, SCFD1, ETHE1, DLAT, MTHFD1, CSE1L, MAPRE2, DNM2, MYOM2, EMC1, HDGF, IARS2, S100A4, TNNT1, HSPD1, PURA, LRRC20, BAG3, MATR3, BLMH, EIF3I, ESYT1, RPL7, FKBP3, NDUFB3, SMPX, EMD, ACSS1, GSTM3, MAP2K3, EIF3E, NDUFC2, PGAM1, ALDH2, NSFL1C, SAR1B, CASQ2, TXNDC17, LMAN1, PSMB5, STBD1, ACADM, RAB21, MCEE, MAOA, CASP14, ATP5MK, ATP5F1C, BANF1, PFN1, KRT9, GBE1, HSD17B12, TNNT3, BCS1L, FABP3, MLYCD, FTL, ME2, MRPS22, ATP5F1A, NT5DC3, DYSF, TF, APEH, XPO1, RTCB, ACOT13, JPH2, ACTN1, PSMB3, PGM1, H3-3A, SGCA, CAP2, LTA4H, KPRP, YWHAE, IDH3B, KPNB1, SYNPO2L, PHPT1, EHD2, MT-ND1, DHX9, LARS1, ACAA1, GAMT, IMMT, NPM1, DLST, TUBA8, CAND2, MYLK2, PGD, LAMA5, PSMD7, DHRS7B, LRRC10B, PREP, PPIA, PLIN4, DBI, CUL5, MYH4, ABLIM2, TUBA4A, TMEM143, GLO1, HSPB6, IDI1, NID1, PSMD3, MRPL38, VDAC3, SLC25A3, DHRS7, SUCLG1, HDHD5, ECH1, TMOD1, KPNA4, ATAD3A, GSTK1, CCT7, HSPB8, HINT2, YBX3, HDHD2, MYOM1, GSN, PRDX2, PDLIM3, RPL10A, VPS25, RPL22, KYAT1, CDC42, ACADSB, MYH8, CD59, CLPB, DDT, CAPZA2, RRAS2, DAG1, BDH1, CAT, PRSS1, STRAP, DPP3, LYPLA2, H2AC20, CALR, SOD1, CHCHD3, CSTB, ADHFE1, HBA1, TPM2, LRRC39, PCBP1, NPLOC4, ABHD14B, NIBAN1, CALM1, SYNPO2, EHD1, NDUFB5, COL4A1, MYOZ1, TXLNB, CACNB1, USO1, PHKG1, JUP, FARSA, KPNA3, DCD, PSMA5, SERPINB3, RPS3A, NDUFB8, TMEM38B, CYCS, ACYP2, ATP1A2, MYL6, EIF4G1, COPS7A, SGTA, RPS4X, CKM, FAM162A, ACAT1, ACTN4, GCDH, ILK, MRPL37, NT5C1A, TGFBI, MMUT, PTGES2, SLC25A11, ACTA1, PA2G4, COL6A2, MYOT, COPS5, FBN1, B2M, CUTC, DES, PMPCB, KRT6A, DHCR24, TMEM11, POTEF, CA2, CA3, PARK7, CD36, TIMM44, KRT2, ATP5PD, CUL4A, COQ9, PACSIN3, ANXA6, MAP2K2, COX7A1, AAMDC, PCBD1, SIRT5, RAB14, IDH1, FASTKD4, PARP1, CMBL, NDUFA7, SSBP1, PPP2CB, HEBP2, ALDOC, MAPK14, MT-CO2, PGP, MT-ND4, DCTN1, AIMP1, LDHA, ACTR2, HSPA2, TXN, L2HGDH, NIT2, CDH13, MAGT1, NAP1L4, CSNK2A1, CA1, RPS10, TST, PLPBP, FAHD2A, NAGK, HNRNPA2B1, ACOT2, VCL, NTMT1, IDH3G, PRDX3, TRAP1, COQ7, ATP5F1D, COMT, ALDH1A1, BCAT2, MYOM3, HSD17B4, CLTC, PSMC2, POTEI, HSPA9, RPLP0, PRKAB2, TPP2, IARS1, PITRM1, NDUFA6, ARL8B, ENOPH1, ACOT9, XRCC6, LAMB2, COX4I1, MRPS27, ECPAS, BZW2, SUCLA2, PDHA1, LAMA2, PHKB, PRKRA, HMGB1, SPRYD4, MGST3, RAB7A, CRKL, ARL6IP5, NDUFA9, ATP2A2, TMEM14C, SERPINB12, PSMA1, DARS1, GPX4, SDHC, TRIP10, AIMP2, SVIL, HCCS, HSD17B10, DSC1, PGAM2, BTF3, GPX1, AGMAT, HRNR, ARPC2, TXN2, HNRNPU, SBDS, PSMD11, SLIRP, TUFM, NDUFS2, CAMK2D, ATP5MJ, COXFA4, DNAJB4, PHKA1, RMDN1, SLC25A20, CCT4, HSPB3, MYL2, GYG1, ACADS, RNF123, DEPTOR, PSMB1, PSMD2, MPC2, CMYA5, HADHA, FAH, RTN4IP1, RPS12, SLC16A1, HNRNPM, IDH2, GLOD4, HINT1, EPHX1, FARSB, ACTC1, TUBB, ATPAF2, S100A9, KRT10, PGRMC2, DDX1, PPP2R5A, SRSF1, PCMT1, PANK4, EEF1G, SCRN2, MSN, VAPB, RPS27A, NDUFAF4, PGK1, PCCA, QARS1, UQCRB, TTN, MT-CO1, DCN, MT-ATP6, RAC1, PKM, PSME2, TMEM70, ERLIN2, RTN4, ANXA5, C1QBP, AKAP1, NT5C3A

Column: 13395_2025_396_MOESM4_ESM.xlsx-DEPS-common-to-palmer-deshmuhk--Protein
Genes (54): LDHA, MYOZ2, PDLIM7, ANKRD2, MYBPC2, ACADS, SUCLG2, IGFN1, MYH14, ALDH7A1, YWHAZ, MYL3, LDHB, HSDL2, LMOD2, PPP3R1, TNNT1, TNNI2, CYB5R1, ALDH1A1, CKB, IDI2, MYH2, CRAT, PGM5, TPM3, GPD2, TNNI1, CASQ2, TNNT3, PHKB, ACAA2, TNNC2, MYL6B, TNNC1, ACSS1, ECI2, MYL11, ASS1, MYH4, ATP2A1, PDLIM1, ECH1, MYH7, MYL2, MYL1, ETFB, ACTN3, DNAJA4, MCU, CBR4, MYOM3, MYH6, CPT1B

Column: 13395_2025_396_MOESM4_ESM.xlsx-DEPs-unique-to-palmer-protein
Genes (52): NIPSNAP3A, MCCC1, COQ8A, TXLNB, TFAM, FAHD2A, EIF3K, ACAA1, PLPBP, B2M, NDUFB8, DNAJC11, CYB5B, ATP5ME, BTF3, GLRX5, MYH8, AUH, TTR, NDUFB11, GNAI2, RAB7A, HACD1, LDHD, ATP5MK, HDGF, LMAN1, PCCA, RAB5B, EEF1A1, LETM1, MPC1, PPP1R12B, TUBA1C, RPS19, MYH7B, SGCD, VWA8, RPL7, HNRNPM, MICOS10, SIRT5, EIF3CL, SUN2, RTN3, MFAP4, TST, GPX1, ELOC, LRRC10B, TMEM38B, STOM

Column: 13395_2025_396_MOESM5_ESM.tsv--Gene; 13395_2025_396_MOESM6_ESM.tsv--Gene; 13395_2025_396_MOESM7_ESM.tsv--Gene; 13395_2025_396_MOESM8_ESM.tsv--Gene
Genes (2108): PPP1R27, PRMT1, AKR1B1, GOT1, CSTA, COPS5, SCP2, OBSCN, LDB3, SET, ACO1, SLC25A42, UGP2, NDUFA12, ESYT1, SUOX, TPP2, MRPL47, PET100, COX4I1, COQ6, TLN1, HIKESHI, ME1, WDR37, GSTM4, SERBP1, TXN, FN1, NDUFC2, ATPAF1, GSTO1, MMUT, TOLLIP, PPP2R3A, BCAP31, S100A1, FMC1, CYP27A1, EEF1D, IGLL5, DMBT1, ADSS1, NDUFB5, UBE2D3, LRRC10B, GIT2, MRPS27, SMIM12, EHD2, PSMB2, RPL3L, NDUFAF1, AGMAT, HNRNPD, PHPT1, ACTN2, NIPSNAP3B, MRPL19, TNNC2, KIF5B, DNM1L, CRYAB, MLEC, TUBB, GSTT1, GYS1, OXSR1, TAGLN, TUBB4A, SMTN, PSMA3, SLC25A13, JPH2, FHL3, PPP2R5A, HNRNPAB, UQCC1, EMD, GLRX3, GANAB, PRPSAP2, STOM, TNNC1, TGM3, AMPD1, SGCA, DPYSL2, RAB7A, KHSRP, NID2, CCT5, CALML3, PSMA6, HBB, ENOPH1, SNX3, ABCE1, RPS2, DCXR, ATP6V0C, NIF3L1, MRPL39, TIMM13, ITGA7, GBP1, EIF3E, C6orf136, SERPINB4, ACO2, DAP3, AMPD3, NUTF2, LCN2, XPO7, NOS1, COX6A1, CCT2, PRMT5, AKR7A2, PCBP1, PKLR, ABLIM1, TBCE, XRCC5, LAMA5, RDH13, GET3, NAPA, TUBB4B, ADPRS, MGST3, RPL10A, SNTB2, NPM1, MB, PYGB, COBL, UBA3, FNTA, ATP6V1H, BCKDHB, ATP5PO, TXNRD1, UBR3, COQ3, RPL23A, NT5C2, RAD23B, RBKS, BROX, FBP2, IVL, HNRNPA0, CLPB, FARSB, MYL11, MRPS23, MYL6B, MPO, PPIA, NRAP, DYSF, ATAD1, LAMB1, GPI, PHYH, TNNI1, NAPRT, NUBPL, PSMC4, SHMT2, PSMD3, STBD1, CARM1, RPL5, SEPTIN2, PSMD8, ANXA1, KGD4, OGDH, MRPL21, CUL5, MAGOH, CSNK1A1, SUCLA2, CZIB, PRXL2A, PLIN3, DAZAP1, LMO7, HNRNPH1, SRSF1, SCFD2, NCSTN, ABLIM2, DHCR24, PPP2R2A, NDUFAF2, DNAJC11, ANXA2, CMA1, EGFLAM, AFG3L2, PRKACB, UFD1, CAPRIN1, PKIA, AK2, HSP90B1, EMC2, RPL30, MRPL45, ATP5F1A, HSPA8, DDX1, ATP5ME, COPS6, CAPZA1, CLUH, TMEM205, DDX6, TMEM70, HINT2, MYH7, DCAF6, SFXN1, PDE4D, PDGFRB, COX7A2, HSPE1, REXO2, IDE, BHMT, RBMX, STRAP, BCAT2, TNXB, SHMT1, PIN4, MRPS18B, BOLA2, PPA2, SNRPB, FDX2, S100A4, DMAC2L, OPTN, UBE2V1, TTR, TF, EMC3, CAPN1, ATP5F1C, NDUFV3, SCFD1, VASP, TSG101, VPS4A, UBE2K, POTEF, FLNA, NDUFA11, CRK, BTF3, UCHL5, TNNT3, CSN3, UBQLN1, DSC1, RTRAF, CAP2, PRG2, PDPR, LAMB2, PSMB3, AKR1C3, APMAP, TSLIG3A, HMGCL, SMDT1, LRRC59, GNPDA1, LRRC47, EGLN1, EHD1, CHCHD4, TPI1, KRT82, SLC25A3, FHOD1, GSPT2, FHIT, PPP3R1, CD34, ANKRD2, PPM1A, KRT4, EIF3CL, WDR1, RBM8A, GLOD4, GDI1, RAB21, MFF, ACAA2, PEBP1, ITIH4, PCBD2, ZG16B, SMTNL2, C8orf48, NME1, XPO1, VAMP2, GBF1, MYOZ3, KDELR1, NDUFS2, MAP2K2, PDHB, PFN1, LSM7, SULT1A3, VDAC2, RPS3, UGT2B11, CCT4, S100A7, OLA1, CSDE1, HSPA6, CHCHD7, EMC1, KPRP, LRRC39, VBP1, SYNE2, FUNDC2, RER1, NDRG2, NTMT1, CUL3, LCP1, PPTC7, SACM1L, ATP5F1D, MAOB, COXFA4, CLASP2, CISD2, PARK7, PSME1, ATP6V1A, LMOD3, HSDL2, FABP5, USO1, ATP2A1, PSMB1, KPNA3, SEPTIN7, NDUFS3, EPHX2, SFTPB, PSMB4, DHX15, CKMT2, DDAH1, SRI, NAGK, CSN2, EIF3B, GOSR2, MYOT, COL15A1, MYO18B, H6PD, AASDHPPT, LMOD1, PAICS, TMOD1, COX5B, MYOM3, GSTM2, SUN2, HIBCH, IBA57, STAT1, ITGA1, CSNK2B, MYH6, EIF3G, USP13, CSE1L, FLNB, HACD1, CIRBP, RPS7, LYPLAL1, TPPP3, HNRNPH3, OPA1, FH, FGG, EIF2S2, PIAS2, TOMM40, HSP90AB1, TKT, CSRP1, SERPINA1, PRR33, CPS1, S100A14, HSPA5, BAG3, EEF2, TXNDC12, PDAP1, MTARC2, TSFM, MRPS30, SYNPO2, PKP1, ABHD10, KRT23, SCARB2, MICOS10, PRDX1, UQCRQ, VTN, TMEM14C, NFU1, NT5C, AP2A1, NOMO3, ENO3, TIMM21, CTSB, PRDX4, APCS, ZMPSTE24, SLC25A11, SUGT1, DBT, FITM1, RHOA, SUCLG2, MRPS17, MIF, DTNA, PRKRA, NOL3, ATP5MF, EPRS1, PCCA, CA3, ALDH1B1, SCCPDH, PAFAH1B1, DUSP29, NDUFV1, MAT2A, SYPL1, SPR, CNIH4, DARS2, MRPS22, CAB39, SEC13, CA14, BIN1, DCD, SLC16A1, AOC3, MYL2, MYH13, UQCRC2, PEBP4, PTGES3, COPB2, NDUFB8, PFKFB1, ELAVL1, AGL, SH3GLB2, DNM2, OGDHL, IST1, PITRM1, FLOT1, ENO2, CYB5B, RAN, TXLNB, PABPC4, ILF3, ADSL, LRRFIP1, SARS2, NDUFA3, CASP14, HRNR, CA4, RTN4, CACNA2D1, STAT3, KLHL31, CYP2A6, PSMC2, KYAT1, RPS15A, RAB2A, EIF4G1, SPTB, TWF2, OXCT1, CD38, SRP72, RPS14, QDPR, COX11, MGLL, CES1, STIM1, ALDOC, EEF1G, ACTR1A, LMOD2, VCP, EIF3J, SH3GLB1, IDH3B, PVALB, RPA2, DHRS7C, BCO2, CKB, NDUFV2, BPGM, G3BP2, DARS1, APIP, RPS5, PLAA, FABP4, HSPB3, NUDT12, TRIM29, MAT1A, PRKAR1A, KRT78, TLN2, IPO5, SAR1B, ACTR10, MATR3, TMX3, KRT83, FGA, RAB14, AK1, TMEM109, TARDBP, TPSB2, PCYT2, RAP1A, MIMS2, PGRMC2, EIF3L, RALA, LCMT1, AIMP2, ATL2, RPS16, PSMD1, MAN2C1, HNRNPA1, SFPQ, SLC25A20, ACTA2, HNRNPM, NDUFS1, RPL35A, MPST, NDUFB3, JUP, MEMO1, JPH1, RRAS2, AHNAK, VIM, CYB5R3, ANXA7, PARVA, USP9X, MYOM1, CACNG1, TPM3, CSNK2A1, HNRNPR, HRG, HK2, ARL1, VKORC1L1, PRSS3, EML1, PTHLH, PARS2, MPC1, LMAN1, PRKAG1, EIF3F, KRT33A, COPB1, PM20D2, WARS1, EIF1, EHBP1L1, ERGIC1, DSTN, A2ML1, GFM1, ACADSB, PSMC5, OGN, POLDIP2, RPA3, FKBP5, TARS3, MPI, A2M, DDB1, HRAS, IARS1, HDHD5, PDP1, APRT, LAMP1, PARVB, S100A8, GPT, PDLIM1, COMT, CREG1, NPEPL1, GSTM3, GPC1, KRTAP19-5, MSRB2, HSPB8, NQO2, TCAP, PBXIP1, EIF4E, NPTN, YBX3, USP15, COQ9, CD9, COPG1, PDK4, C4orf54, JAGN1, HLA-DRA, DDX17, QARS1, ECHDC3, ARPC4, ATE1, IVD, MT-ND5, CAND2, CD151, YWHAG, PPP1R13L, CBR4, TFAM, ATP6V1E1, PGM5, PDLIM5, KRT6A, ATAD3A, EEF1A2, SEC61A1, GGCT, TMEM11, MICU2, PSMD4, RPL38, KIF2C, TGFBI, CAV2, SESN1, FBN1, NAMPT, MCCC1, DDX3X, MACROD1, GARS1, ELOB, KRT33B, NDUFAF4, GMPPB, AKT2, MYL1, SPTAN1, PGP, AHSA1, TOR1AIP1, MRPL50, LMCD1, CRADD, AHCY, EIF4G2, PCYOX1, CBR1, DCTN2, AHCYL1, CDH13, ART3, ERP44, PDHX, HARS2, MOGS, ATP5MC1, TGM1, ECPAS, ARCN1, VAPA, PPIB, POF1B, COL1A1, CNBP, FLG, COQ10A, EIF5, TGM2, MRPS28, CTBP1, PRKACA, CALM1, HSPB1, MRPL46, CCT6A, LUM, CAV1, NDUFS7, TXNRD2, PRKAR2A, AP2M1, ACADVL, CASQ2, LALBA, GPD1, EDF1, HBS1L, TLCD4, APEX1, EIF4E3, PRKAG3, COX19, SHPRH, BANF1, NIT2, MRPS7, TMEM43, MYH11, ELP1, APOL2, ITGB1BP2, SKIC8, SLC44A2, GMFB, SLC16A3, MRPL3, COL18A1, BRCC3, GPD2, ATIC, COA1, ST13, ERP29, UCHL3, ICMT, RRAS, S100A9, PLPBP, SOD2, LGALS3BP, HINT1, PRKCQ, TMOD4, HSPA2, EIF3K, PRKAB2, NDUFAF6, NSFL1C, KLHL40, SURF1, CACNA1S, ACTBL2, HSD17B4, DNAJB4, DBI, HNRNPUL2, PUF60, DCPH1, MYL4, FGGY, ATP5MK, UCHL1, CKM, SLC29A1, RDX, ARL6IP5, PSAP, BAG6, CNDP2, XIRP1, EPM2A, NIT1, HEBP1, CD81, IGFN1, ECH1, GRPEL1, PEA15, PA2G4, LAP3, SERPINB1, FSD2, GAA, EIF2S3, TMSB4Y, STUB1, RDH14, PSMC1, CRYZ, MICU1, RPS21, COX6A2, SYNPO, LGALSL, PURA, SMTNL1, RAC1, GRHPR, ALB, BKGD, XPO4, NNMT, COL5A3, FRMD3, POFUT1, BCKDK, NDUFS8, GSDMA, SERPINB6, ZFHX3, RPL21, MYL3, CYC1, NONO, SLIRP, ERI3, TUBB2B, SGCB, ARHGAP17, PREP, SQSTM1, EMC7, NEB, NDUFS4, TMCO1, MCCC2, MYOZ1, PSMC6, UBA1, RTN2, ABHD14B, TALDO1, MRPL58, UQCC2, MRPL9, ATP2A3, DUSP3, ARSB, DDT, SDHC, NDUFA6, IDH3G, GSTA1, GOT2, MTX1, B2M, MLYCD, RPS12, PLG, RPIA, TPT1, PPP1R7, EEF1A1, PRDX3, CAVIN2, UBE2N, SCGB1D2, ALDH9A1, TCP1, AP1B1, SNTA1, CAPZA2, ATP5PF, SUCLG1, BSG, PSMA5, SLC2A4, RPL18A, MAP2K1, CTNND1, FASTKD4, PALLD, DNAJA3, BNIP3, MTPN, HSPB7, LSM8, IDH1, MAP2K3, CLIP1, PIP, CAMP, AMY1A, TUBA8, DYNC1H1, HNRNPA3, AQP4, TPM1, ALPK3, KLHL41, PDCD5, PMPCB, PGK2, ASPN, GSPT1, LYRM7, LMAN2, DLAT, FXN, RPS28, NDUFAF3, IDI1, MFAP4, VDAC3, COX7A1, COL4A4, BTF3L4, CPPED1, PLBD1, PREB, PPP1R3A, GCSH, AGPAT3, CDV3, BLVRB, HMOX2, CCT8, HADHB, HK1, PLIN5, GAMT, LSS, MCTS1, DIABLO, HSPBP1, P4HB, RMDN1, VPS35, A1BG, IMPA2, MSRA, PGAM1, DEFA1, ENO1, ALDH3A2, PPP2CB, PDHA1, ACAT1, DHRS7, HNRNPDL, RAB9A, OSBP, NNT, TTN, PNPO, OPA3, EIF4A2, CUL1, BCKDHA, ACTC1, HSD17B8, GPX4, PDCL3, PAFAH1B2, CORO6, ACSF2, ACSS1, HSP90AA1, DNAJA4, NMNAT1, SMS, SPEG, TRDN, MT-ATP6, STX4, SVIL, MYLK3, TYMP, CLYBL, CAT, F3, ECI1, ANK3, GDE1, MYBPH, BZW2, MYPN, XRCC6, C8orf82, TIMM50, FTH1, LPIN1, FAHD2A, RPS18, LAMC1, NEDD8, FARSA, MAPRE2, RUVBL2, TMEM126A, NDUFB7, FAH, SIRT2, OTUB1, KARS1, PERM1, PNP, ACAA1, MIPEP, DMPK, HAL, KRT81, TRAP1, CTSD, UBXN1, KRT86, JSRP1, HCCS, ACY1, ME2, NAA15, SARS1, CDC42, RASA4B, USP7, WDR77, MACF1, PRPS1, QKI, PRDX5, RPS25, ASPRV1, LDHB, RTN4IP1, ARPC1A, SERPINF1, HMGB1, RNF123, PIN1, RPLP0, COL4A2, GLRX5, NACA, TIMMDC1, CES2, SCRN2, ALDH2, EPHX1, CALU, SYNM, CISD1, MYBPC2, VDAC1, ZYX, LONP1, PSMB5, RNH1, PMPCA, TBCA, TBC1D4, CAMK2D, CMYA5, PHKB, TOMM40L, MYH7B, PPP3CB, HDGF, SPRR1B, TXNDC17, NAP1L4, ATP5F1B, MYH4, LXN, FUBP1, TFG, STT3B, CALR, DENR, MICOS13, SLC25A5, COL6A2, PTPN11, LMNB2, SFN, NDUFA1, C4A, COA6, LANCL1, NDUFA5, ETHE1, FLNC, SMPX, USP14, PTGES2, EIF1AY, ASB10, PPP1R3B, SAMM50, ACP3, PDCD6IP, CPOX, ADH1C, CACYBP, ACTR2, CRAT, DYNC1I2, CAST, EIF2B5, TNNT1, AKR1C2, APOOL, GLUD1, SDR39U1, SPG7, PANK4, COPS2, LCN1, SRPRB, LYPLA2, PRDX2, PHB1, MTAP, MAOA, MRPS14, CAVIN3, UQCRC1, CTPS1, MYOZ2, ACOX1, FAHD1, METAP2, COQ5, SERPINB3, NDUFB4, CAND1, ENDOG, YBX1, FUS, DNPEP, PDLIM7, FIS1, COPS3, ECHS1, RAB12, MRPL37, OMA1, AKAP1, MT-ND1, PSMB7, PLGRKT, CILP, HNRNPC, CRYM, CPA3, HSPG2, AGPS, GSR, APOBEC2, IMPA1, BLMH, OPLAH, TRIM54, COL4A1, GSTT2, SIRT5, CRIP2, ANXA3, RPS15, NIPSNAP2, IDH2, SQOR, DPP3, GABARAPL2, HNRNPA2B1, NDUFS6, TMX4, BCL2L13, LAMP2, EIF4H, SBDS, C1QBP, EEF1E1, TST, RWDD1, NPLOC4, NDUFAB1, TPD52L2, TPM4, TUBAL3, MAPRE1, SFTPA1, MUSTN1, RPS20, GNPAT, UNC45B, ATXN10, ANXA5, HTRA2, ANXA11, GSS, EIF2S1, GDI2, MAPK14, ACADS, GLUL, ACADM, PSMD12, GC, KRT38, ORM1, CHD8, ERAP1, RSU1, PFKM, ACOT13, EIF5A, TBC1D17, RAB1B, DDX19A, AZGP1, MT-ND2, TXNDC5, APOA4, YWHAE, CSRP3, COPS7A, ADHFE1, PFN2, GSTZ1, DIP2C, EMC8, CSTB, KHDRBS1, TMEM143, NRBP1, HSPB2, TUBB8, VPS29, ADH1B, PDXK, HDLBP, PTGES3L, PKM, PRDX6, H3-3A, EMILIN1, MRPL12, SNRPD3, KRT71, PCBP2, CNFN, RTCB, SERPINH1, PPP1R1A, KRT6B, HADH, MRPL28, FKBP3, DDOST, TATDN1, ETF1, PGD, LMNA, NIBAN1, COQ10B, MESD, EIF2B3, PRH1, APPL1, MCEE, ADPRHL1, KTN1, PLS3, DNPH1, SLC2A1, CPTP, MRPS2, DEPTOR, AP1G1, AARS1, RETREG1, CAPZB, ITGB1, MT-CO2, AIFM1, H2BC12, DDX39B, PURB, NDUFA2, SNTB1, ECHDC2, ARMC1, GSTM1, LDAF1, EPPK1, NDUFAF7, HNRNPH2, LACTB, GLRX, PPIF, ADIPOQ, LAMA4, PRSS1, ESD, PROB1, CCT7, KRT2, ARG1, MRPL44, LYPLA1, TUFM, PRR4, SCGB1A1, PRKCSH, PDLIM3, PGAM2, NDUFAF5, CD59, ATAD3B, ALDH6A1, RPL11, ARPC2, NUDT19, MDH2, PISD, COASY, APOA1, MT-ND4, GSN, ARHGDIB, RPS10, RPS4X, SYNCRIP, S100A11, ABCF3, SIRT3, RRAD, REEP5, GM2A, RAB11A, SURF4, YKT6, PRKAA2, ALDH7A1, G3BP1, FLII, NDUFB1, PGM3, SEC61A2, SLC37A4, ANK2, UBE2I, ATP5PD, SCO1, VAPB, MPC2, NUDC, MACROH2A1, SDHB, AAMDC, BLVRA, MYLK2, HPRT1, LARS1, CSN1S1, CALD1, DCUN1D1, MYL12B, MSI2, FN3K, NES, ACOT2, YWHAZ, BGN, ZER1, NDUFB10, SDHD, RPL12, NUCB1, MRPS24, LGALS1, MYH1, BAG2, PSMA1, LANCL2, MYH2, PLEC, STATH, PFKL, SELENOW, CPNE1, DCN, HSPA1A, GSTK1, DYNC1LI2, RTCA, COL1A2, EIF4A1, UQCRFS1, MYH8, SFXN4, ACTN1, TPP1, PACSIN3, TXN2, SEMG1, PSMB6, ASPA, GYPA, EIF3I, NHLRC2, HSPA4, ADK, ACP1, SSBP1, EIF6, GTF2I, PSMA7, LDHD, SPTA1, ASS1, FLOT2, ALOX12B, ATP5MG, CAPN7, MLIP, PSME2, DCTN1, HLA-B, TIMM44, IARS2, PARP1, CPT2, TOMM70, KRT17, COX7B, ANK1, EIF4B, CTSG, MRPS11, AKR1A1, ARHGAP1, TPM2, GCDH, HACL2, IQGAP1, LPCAT3, NARS2, COX6B1, SPRYD4, NCCRP1, ANP32E, HNRNPU, CUL4A, HDGFL2, EEA1, VSIG8, CYB5R1, TRIM72, PERP, CUTC, CHMP4B, COL6A3, CAV3, ACAD8, PSMD7, ARL8B, GPX1, MTFR1L, TOR1B, CFL2, PUDP, PNPT1, RPL10, SLC27A1, TINAGL1, ABHD11, CYRIB, VPS26A, CP, OSBPL1A, CD36, SRL, KLC1, TMPO, KRT34, KPNB1, MRPL33, RHOB, AP2B1, PPP1R12B, HLA-DRB1, RABGGTB, SLMAP, ACSS2, FTL, BPNT1, PTRH2, TRIP10, DYNLRB1, KRT79, MFAP5, HLA-DRB5, S100A7A, TMED2, PPP2R1A, KPLCE, HUWE1, AIMP1, C3, MSN, MRPS34, H2AC4, ATP1B1, COL3A1, H4C1, SPTBN2, MAVS, SORBS1, CRELD1, KRT15, PCMT1, EIF3D, RPN2, MRPS9, ELOC, YARS2, ACTB, ERLIN2, TM9SF3, VPS37A, GPT2, ME3, UQCRB, PRKAG2, PDIA6, SEC23A, PDIA3, CA1, MTCH2, RPS13, SERPINB12, THAP4, GYG1, UFL1, ECM1, DPYSL3, S100A10, ATP5F1E, EPDR1, FKBP1A, S100A13, SOD1, HSPD1, HNRNPL, ATP2A2, LYPD3, CHCHD3, PSMD14, TMED7, NPEPPS, KPNA4, PELO, NAE1, ATP5IF1, MAT2B, NTPCR, COPS8, YARS1, IDH3A, PTPN1, HBD, HDHD2, HINT3, MAPK1, ALDH5A1, ATP1A2, GPX3, TIMM17B, RCSD1, TXNL1, COPA, SRP14, EIF3A, PAK1, DHRS4, PADI2, L2HGDH, NXN, MAPK3, ESYT2, TFRC, CACNB1, MYO1C, UBAC1, KRT85, KRT77, KRT80, ACOT9, MTM1, NDUFB6, S100A16, HRC, RAD23A, SF3B3, MDH1, SERPINA3, PYGM, ECI2, ETFB, COMTD1, TMEM167A, RPL15, ADD1, KRT1, PPP1R2, TIMM23, CARD19, ADRM1, STRN3, MGST1, PDCD6, CCDC127, MYO18A, TJP1, SGCD, CS, CPNE3, BAK1, NADK2, SMYD1, HAX1, RARS1, PHB2, GPD1L, CYCS, DSG1, UROD, RAB5B, ORM2, HIGD1A, LGALS7, ACAT2, POTEJ, PHKG1, BCS1L, VPS25, STIP1, MTX2, MRPS10, GSTP1, NME2, TECR, TNNI2, NANS, SUN1, TRA2B, CRKL, DNASE1L1, PRPF19, LIMCH1, CFH, NFS1, MT-CYB, PLIN2, NDUFA8, ACYP2, TOM1L2, LAMA2, ACTA1, RNPEP, ANP32B, RBM24, ALDH1L1, PFKFB2, KRT35, ALDOB, PPP2R5E, VPS36, FABP3, HDDC2, THBS4, MYH15, COX20, RPLP1, NUDT21, TNNI3, SELENBP1, MAPRE3, DLST, PTBP1, TMEM38B, CLIC5, TUBB3, APOO, MIX23, RCN1, POTEI, APEH, ENPP7, HMGB2, EML2, RPL22, SND1, PTGR1, USP5, COQ7, ALDOA, HBA1, PLCD4, PIGR, BPHL, STAC3, MAPK12, KRT32, RAB18, NSF, VARS1, UQCRH, RPL9, MTFP1, HNRNPK, PSMD13, NDUFA9, NEK7, HIBADH, PDK2, ANXA6, DLD, SDHA, SYNC, AHSG, NARS1, PGK1, NT5C1A, RYR1, DAG1, CSAD, MRPL16, GPS1, TSPO, DSP, SCN1B, GNAI2, CMPK1, PTGR3, NAP1L1, ENDOD1, PTPA, RPL7, RPL26, CNN1, PGPEP1, CYB5A, RACK1, BDH1, PTCD3, ACSL3, YWHAB, LRPAP1, PTGR2, OXSM, NDUFS5, SERPINC1, KRT9, CANX, PRTN3, TUBA4A, ACSL1, HSDL1, HADHA, MT-CO1, SBSN, PPP1R3D, DHRS7B, MECR, ACTN3, ARF3, SH3BGR, MYH14, PSMD10, HSPA12B, SGTA, RPS29, NID1, FLG2, MAP4, IL18, CFL1, UQCR10, CAPNS1, TIGAR, DHODH, PRELP, CCT3, ASAH1, PCYT1A, LYZ, KRT5, LETM1, FECH, APOH, HTD2, MAPT, NDUFB11, CLN6, HLA-A, ACAD9, MRPS6, CLU, UBE4A, PLIN4, SLC25A4, RPN1, MBOAT7, DHX9, NLRX1, PAH, PSMA2, KRT13, GART, DES, TKFC, TMEM38A, PRKG1, PHKA1, GNB1, ACSF3, HOMER1, UBE3A, KRT16, DGLUCY, UBR4, ALDH1A1, HP, ATP5PB, MYOM2, DECR1, HHATL, ISOC1, PFDN4, SMYD2, BST2, CPT1B, ALDH4A1, SLC25A12, ACTN4, MCU, MRPL55, DNAJA2, HSPA9, NDUFA13, NUBP2, CUTA, VPS28, KRT31, XIRP2, PGM1, EVPL, IMPDH2, CARNS1, AUH, CAPN3, PSMC3, TUBA1C, COX7A2L, RCN2, DIAPH1, RTN3, AGK, NT5C3A, RPLP2, OCIAD1, GAPDH, CTNNA1, TSN, GGH, GCN1, EARS2, CASQ1, NAXE, ISOC2, RPL27, PRPF8, GBE1, DRG2, ABCF1, PSMD11, NAXD, PSMD6, TIPRL, MRPL38, RBBP7, HMGCS2, IMMT, MYBPC1, MRPL41, MYH9, MRPS35, CST4, FHL1, DMD, SYNPO2L, TARS1, RPS6KA3, SCRN3, ARHGDIA, ACTR1B, TACO1, STOML2, DSC3, RAB10, ADH5, ETFA, RPS17, TOMM20, HPD, NDUFB9, GNMT, KRTAP6-1, EEF1B2, IAH1, ACOT1, H2AC20, HAGH, PSMF1, PGAM4, RPS27A, GLO1, SKP1, RPS11, HTATSF1, SPTBN1, RPS19, MFN2, CAVIN1, LRRC20, GNA11, PPA1, HBG1, SERPINB7, MAGT1, SGCG, CAMK2A, HSD17B12, FYCO1, FDPS, PLEKHF1, IGFBP7, CAVIN4, MIMS1, JPT1, COX5A, SYPL2, MRPL4, PGM2L1, DYNLL2, UGGT1, EIF3H, NIPSNAP3A, TNS1, NT5DC3, IPO7, EIF3M, COQ8A, NDUFA7, CAPN2, MT-CO3, KRT14, ACTR3, MMRN2, SEC22B, AK3, CUL2, YWHAH, LHPP, LAMTOR1, LRPPRC, HSPB6, PCBD1, RPSA, CMBL, RPL14, LRRC2, FAM162A, LTA4H, FERMT2, DHTKD1, CDSN, UBE2L3, DCUN1D2, LGALS3, PEPD, RPL17, PSMA4, PDLIM2, NDUFA10, RBM3, ALAD, PSMD2, ATPAF2, VCL, PDE6C, TRIM23, NBAS, COPS4, NEXN, MYL6, ILK, ETFDH, ATP6V1B2, SF3B1, TRMT10C, TOM1, DMKN, VWF, TMEM65, SLC4A1, STX18, FGB, MTHFD1, GNAS, CAMK2G, H2AZ1, CLTC, RO60, COX6C, USP24, ATP1A1, MYH3, LTF, PPP5C, GMPR, TRIM63, ATP5MJ, SYNJ2BP, HSD17B10, TMLHE, BPIFB1, CA2, MAP3K20, GRSF1, RPS3A, HPX, COL6A1, CARS2, ULK3, HEBP2, CAMK2B, ADI1, SLC25A6, FXR1, GRB2, VWA8, PPP1CB, LDHA, PCCB, TMT1A, MRPL53, TMED10, MAP2K6, IDI2, CALML5, MAPKAPK3, KRT10, KRTAP3-1, CFB

Column: 13395_2025_396_MOESM10_ESM.xlsx-fibre-type-reference-matrix-sum-GeneName
Genes (355): NEURL1B, ZDHHC14, WBP1L, UBN1, CABIN1, TNNI3, GSE1, RTTN, TMED3, PDLIM1, PDE4B, GJA5, SLC9A1, HKDC1, EEPD1, IL31RA, LEMD1, INTU, ARFGAP3, MAP3K14, MACROD1, DDX10, DERA, AHCYL2, TECRL, ATP8A1, CCDC12, EPHB2, GALNT2, MYBPC2, ARMH3, HMGXB3, SYTL2, EPB41L5, PTPN21, ZNF618, GRTP1, NF2, SNTB1, TAOK3, SSH1, PPARD, CCDC110, EPB41, PBX1, LPP, SVIL, PPP3CA, PACS2, ATP2A1, NEK6, DCUN1D2, SSBP3, MAP6, PTPN14, ZNF385B, ZBTB34, MOK, SLC1A3, SORL1, QDPR, COLGALT2, FYB1, TTLL4, OR10G8, OSBPL7, P4HA1, MIGA1, SNTA1, IHO1, DUSP16, CAPZA2, ABHD12, IFFO1, SOBP, TGFBR2, ALDH1A2, MTMR10, RAB20, TOM1L2, PTPRG, AHDC1, PITPNC1, EXT2, PTK2, DPF3, CCDC57, ARID3B, ARHGAP10, XPO4, SLC35F3, ARHGAP26, TNNT3, PLA2G2C, JADE1, CASZ1, NIBAN1, SH3D19, COL27A1, ACTN3, SYPL1, ACTN2, SLC38A6, IL17D, BMF, SLC6A6, TPM3, DENND2A, PITPNM2, MYH7, TNNI2, TPST2, AUTS2, DAGLA, APBB2, KCTD5, HADH, SENP7, MYOM2, KALRN, CPED1, SCN7A, RERE, TMCO4, SLC16A5, CELF2, CREM, DPCD, PSKH1, PALM2AKAP2, GPRC5C, CYTH1, BRD1, SENP5, ASB8, RBM28, RGS3, GREB1, CAMK2B, PEMT, TNNT1, DIP2C, C12orf75, HDAC4, LHPP, PLA2G6, TSEN2, SEC13, SLC41A3, PFKFB2, MYLK3, IRF2, SSH2, UBAC2, ATP6V0E1, LGR4, ATP2B4, KIF6, ABCF1, CLIC5, FAM234B, SLC35D2, BICC1, PIGT, NACC2, TNNC2, HPDL, ZNF782, CFLAR, NCOR2, ATXN7L1, NFIA, TTC7B, C12orf60, AFAP1L1, TNNI1, TSG101, LAMA4, ATP2A2, GARIN5A, RNF150, MAPT, LRIG1, G3BP2, MRPL33, ZNF148, ZNF423, CD82, TMPRSS4, BTNL8, ACOX3, GRB10, EGFR, ARID1B, APP, DIPK1A, TPM1, CCDC63, BLVRA, MTSS1, SCAMP2, DPP3, ZC3H4, CEP85L, KDM4B, PPTC7, RTN4RL1, CAMTA1, SMYD2, CNOT12, CX3CR1, RASSF9, PKNOX2, KREMEN1, TNRC18, SLC30A2, TMEM94, AQP7, TMCC2, EEIG1, LMNA, ALPL, SLC20A2, HABP2, ESRRB, NR5A2, RANBP3, RARB, EGFLAM, AGBL1, SPMIP5, FARP1, TBC1D1, CHRNB3, NGDN, RABEP2, CACUL1, AP2B1, MYL2, SIPA1L3, ZNF608, PLXNC1, BTD, NAPB, STON2, ATP13A3, LHFPL2, MYH6, MYH7B, LYRM4, ATXN1L, PROX1, PXN, MAML3, YES1, LRRC41, DMWD, KIDINS220, RPA1, RREB1, SGMS1, TNIP1, LSP1, VSIG10, OTOF, ZMIZ1, PRRX1, ZNF827, BBS9, MRPL14, RORA, MDN1, TECTB, CREBBP, ZCCHC2, SDC4, PLCL1, JAZF1, MYL3, CAMK1D, KLHL29, DNAJC12, ELL2, USP54, VPS13D, TMEM117, OTOGL, XXYLT1, TEAD1, PTPRM, ETS1, RAI1, ZCCHC24, PMP22, CACHD1, WSCD1, EHD3, IL17REL, PTPRJ, UNC5B, CYB561D1, BMERB1, AOPEP, PPP1R14C, CDH16, CDK5RAP1, LAMB3, APOA4, EXTL3, DAB1, MAPK4, PEBP4, PLXNA2, PPP1R1C, PGBD5, ROR1, LAG3, LRP5, CYB5R1, SLC45A3, NEK10, PPP2R5C, PABPC1L, JADE2, PREP, KIAA1217, ANXA2, RNF144A, PRKCH, GLI2, GARNL3, ALPK2, SLCO5A1, JDP2, TMEM131, GLCE, SLC4A8, LINC02210-CRHR1, LRFN2, SIPA1L2, ENAH, TBC1D20, JARID2, NMNAT2, RRAD, ANKH, PYGL, UTRN, SPOPL, CNIH3, LRRFIP1, TRIM62, DUSP26, SH3TC2, SPIB
